Paper: PMC10052850 (part 1 of 3)
Gene lists read by software from the paper's tables and supplementary files (Rummagene). Names were converted to human gene symbols, whatever the organism studied; row order is not kept.

Column: mmc2.xlsx-bulk_RNA-seq-gene_id
Caption: Supplementary Table 2
Genes (979): EML1 ARMC3 MAP6 WDR90 CCDC60 EFCAB6 MS4A8 ARHGAP45 LRRC46 CATSPERD FAIM PPOX AKAP6 DYNC2H1 CSTPP1 GSTA3 C12orf75 CAPS ZFP3 MNS1 ZNF688 SCGB2A1 CFAP263 ANKRD37 ENKD1 ARMCX4 IFTAP IFT81 RARRES2 DNAI4 CFAP74 C10orf67 LIAT1 PROM1 HS3ST6 B3GNT5 ASTN2 TBC1D8 OCA2 VWA3B LRRC10B RSPH14 STOML3 DNAL1 IPO11 CCDC13 CFAP299 SAXO6 TMEM107 DRC9 CIBAR2 DYNC2I1 LRWD1 FBXO36 SH3TC1 CEP83 CCDC80 MEP1A TTC29 ZNF599 TIPE3 CD320 KCNK6 PPP1R16B ODAD1 CIMIP5 TMEM212 INTU SVEP1 DZANK1 RAI14 IQCK TMCO5A IRAG2 MT1F PHOSPHO2 DOK7 SPACA9 DYNC2I2 MIPEP SYTL3 RAD51AP1 C5AR1 MOK C7orf57 CFAP45 TMC5 ANKMY1 MARCHF10 ZNF627 ARHGAP18 GLB1L TOGARAM2 NGEF RIMKLB RPGRIP1L DYNLT4 CDA MAPK10 FAXDC2 NME9 LRRC73 AGR3 ROPN1L DRC1 ATG9B GRAMD1C DNAI3 GAS2L2 MDH1B DZIP1L SPEF1 KIFAP3 ARL6 ADGB WDR31 CEP128 TSPOAP1 CDS1 BBOF1 PPIL6 ALDH1A3 SLC24A1 RIIAD1 CEP41 CDC20B GPR162 CCDC89 CNTD1 SCG5 APOE WDR35 PHLDB2 MAD2L1 BSND SNPH TPPP3 UBXN11 LTB4R PRKCQ IQUB STK32C SYNGR2 LRRC43 CPA4 SPATA24 C6orf52 KLHDC9 CDC14A GBP5 ARMH1 TUBA1A EDNRA ZFHX2 PHLDA2 GSTA1 DYNLT5 MT3 C11orf65 NEK11 CFAP53 HDC EMILIN2 CFAP36 CIMIP1 MUC15 LRRC74B SLC25A14 GLIPR2 LRRC23 IFT43 ANKFN1 DIO1 CFAP184 TMEM190 ZNF396 DNAAF3 ACKR4 ADA EFHC2 TPPP PCED1B TMEM121 ACBD7 LRRIQ1 IFI44L ASB9 PLAAT2 WDR93 AGBL2 CFAP61 CFAP69 SAXO4 ERICH5 HAS3 PPARG BBS4 ADH6 SIDT1 CFAP157 HACD4 BSCL2 CFAP54 DRC8 TSNAXIP1 IMPDH1 PLCH1 CCDC74A C1orf87 SGSH PRKCH DEUP1 TTC23L MYRFL ITPRID2 NLRC3 H4C4 SPA17 RHPN1 RUSC1 CWH43 NIPSNAP3B C12orf60 RFX8 FLACC1 DNAAF11 SPAG8 PLAC8 NAV1 FYB2 RBM24 MORN3 PCM1 ZC2HC1C IDNK SVOPL CFAP300 PSMC3IP ARHGEF33 HSD17B14 PZP MAPKAPK3 SPATA17 DNAH11 FER1L6 CFAP77 CERCAM NBEA GNA14 BAALC METTL27 SDK1 IRAK1BP1 PIH1D2 CFAP65 CFAP73 CIBAR1 LOXL4 PSENEN TNNC2 REEP1 CFAP298 CNGA4 DRC7 CFAP100 PITRM1 MAPK8IP1 VWA7 VCF2 CFAP206 CCDC30 MAPK15 ULK4 DNAI7 CDHR3 ITGB6 ADAM32 DNAAF6 NCALD FOXJ1 DNAH10 CENPH MTTP CFAP47 FHAD1 STK33 P4HTM SPATA6L TTC21B CPNE4 ZNF467 PPP1R42 CATSPERE DTX3 CST2 CEP95 RASGEF1B TOGARAM1 HS3ST2 TLR4 TMEM67 SMYD2 ANKRD18B GALNT7 HHLA2 KIF24 MME CFAP107 CNTN5 PLD2 CFAP90 DKKL1 C9orf72 DNAH12 ELK3 DNAI1 B9D2 LRRC36 FILIP1 VNN2 RADX LCA5L THRA CATIP GNMT H2BC26 SMTN DNAAF10 CC2D2A NEK10 TIPE1 NPDC1 KLHL6 PNLDC1 FRMPD2 CLBA1 PECR PCYT1B LRRIQ3 DAPK2 S100A3 DRC3 C1QTNF1 PRR29 MX2 RIPOR2 TNFRSF19 ZSCAN1 HKDC1 H1-2 PHTF1 THBD ZNF487 TEKT1 HMGB2 CFAP141 MARVELD3 CFAP251 PRR18 CCDC121 TMPRSS3 SSBP4 MAP1A IQCB1 CLCNKB LDLRAD4 CFAP96 UNC119B DGKA FBXW9 NABP1 SLC22A4 PSIP1 RBKS CDNF TMEM232 CACNG4 GK OSCP1 EFHC1 ECT2L MAP9 PKIG RUNX2 CDK20 WDR49 SACK1D WSB2 TNC DYDC1 PRR7 ODAD2 CLU NNMT FNDC11 CNTF CBY1 AGBL4 EPPIN SMPD2 SNTN OSBPL6 PYROXD2 KATNAL2 FBXO15 DUSP18 IFT74 IFT38 TTC12 CIMIP6 C16orf89 TRMT10A RAET1E CRYBG1 CEP135 DRC4 ST8SIA1 DNAL4 IL18R1 FAM221A FAM216B FAM229B MORN1 ARHGEF37 PDK4 RAB36 LRRC56 ANKRD54 H2BC4 TENM2 COL27A1 FOXA3 CCDC190 DYDC2 ZNF19 ATF3 CYP27B1 ZNF497 RSPH4A UTP20 AK9 GJB7 UBE3D CLMN PRKCE PLEKHG6 LRRC18 TBXAS1 ARL3 MGRN1 CH25H SLC17A5 LEKR1 NUDC LRRC71 TTLL9 PRDM8 WRAP53 NALCN MAP3K19 STAC ANKRD42 WFDC6 CFAP92 CCN2 FAM47E CALD1 LRRC34 GIPR LAG3 CIMAP1B ARHGAP24 CCDC122 DCDC1 KNL1 ZDHHC1 RUVBL2 CCDC181 DRC5 KIF6 CFAP52 MMP7 RRAD ANKS1B SPMIP6 APOBEC4 CIMAP3 KNDC1 PAM16 TTC5 CDKL4 RIBC1 ANKRD66 CLDN8 MATCAP2 HLA-DQA1 CERKL CCDC33 CAPS2 F3 SPAG16 MYCBP CABCOCO1 TULP3 GET1 RNF39 ROPN1B ALDH3B1 C20orf96 RSPH1 MYB RGS22 PACRGL RAD9B CST3 EFCAB11 HYDIN TAGLN3 ST8SIA4 RFX2 TEX26 RFX3 CCDC40 MT1G ZNF784 SCLT1 CFAP57 DQX1 LRGUK TTC21A GIMAP2 HEG1 TMBIM1 SLC5A5 DDO SLC26A4 DNALI1 DNAAF4 DISP1 SLF1 LRRC49 MYO1C IFT27 TFPI2 ODAD3 CCDC191 STX11 DNAH6 NAGPA STX2 SRARP TSGA10 MT1E IFT88 PTCHD4 BBS12 TMEM150C FUZ TNNT3 ANKRD45 DALRD3 PFN4 CFAP221 MROH9 SPATA7 TEKT2 RIBC2 KIF3A FBXL6 ECRG4 CDC42EP2 TNFSF13B ADAM9 CCDC78 CCDC66 FAM227B CEP162 MAP1LC3B2 DRC2 RASL11B PANX2 IER3 IFT22 IFT54 SULF2 KIAA2012 CD44 C12orf76 IFT70A M1AP VCAM1 BTG4 DHRS7 TSPAN19 SAMHD1 LZTFL1 ALOX15B SCARF2 MYEF2 CFAP20DC RTN4R DRC12 NF1 ARL4C LMNTD1 STPG1 MAP1B POLR2I PIP5K1B CD164L2 CCDC157 CMPK2 PPP1R36 CFAP70 MORN5 CLGN CEP43 KCNH3 SLC12A8 LRRC27 DTHD1 MYCBPAP ZNF214 CCNP GGT1 RASD2 TENT5B BST1 KCNJ15 STAG3 EFCAB10 H2BC18 SCG3 ASCL3 KCNRG MGAT1 PHF7 DNAAF1 SNX29 PTH2R PLA1A DYRK3 NEK5 IFIT1 CFAP20 XAF1 FAM81B IL5RA PACRG PATL2 GAS7 HSPB8 MRPS31 CFAP91 CEP112 ZMYND10 SEPTIN5 PTGFR STMND1 CCDC17 CXCL10 WDR19 POLI RABL2A SMKR1 CCDC15 SDC2 GON7 UBXN10 CLDN9 CDHR4 GCNT3 CEP97 C1orf141 SMOX SUSD2 SH3RF2 TUBA4B GP6 GNE EFHB OMG BCO2 FAM184A CAPSL DEGS2 JHY DCDC2B CDKL2 CFAP119 MORN2 COL5A2 CEP19 DLG1 SLC30A4 TF CFAP144 EIF4E3 C21orf58 CSPP1 MMP19 SPATA4 TRIM16 HAGHL KIF1C RPL39L CCDC81 VAT1 NAT1 RP1 ERLN LDLRAD1 KIAA0825 RNF32 ME1 PIERCE1 RPGR SLC27A4 IL33 MTCL1 C8orf48 SLC51B KPNA5 DNAH2 MOBP DNAH5 LTBR TCEAL1 CHRNA9 SHROOM1 DKK3 EFCAB12 FSIP1 ERICH2 CETN2 GLB1L2 TRIP13 PTPRQ CRACDL SLC4A3 SLC15A1 FLG GRAMD2A FBP1 MAGI2 LRRC51 SCARB1 DNAI2 C22orf15 ARMC2 THNSL1 CAMK1D MMP28 LRP2BP CTXN1 RSPH9 SPEF2 MMP12 KIF9 WDPCP SLAIN2 ZMYND12 C1QTNF12 CFAP44 NPHP1 DYNC2LI1 C6orf118 CFAP161 CROCC2 IFT52 NME5 RASAL3 TRPM4 FAM216A DNAH9 ARHGAP10 SPATA18 ZCWPW1 SPATA33 GALNT10 HMGN5 KCNE1 B9D1 ABCC6 PDZK1IP1 ENKUR CFAP43 EGFL7 ACAP1 NPR2 TRIT1 DENND6B CLXN BBS9 ADCY6 FANK1 PPP2R5B CCDC148 ULBP2 BCAT1 HBB PDE6B TEX9 MEIG1 SAXO2 ZNF474 NHLRC4 CALHM5 C11orf16 ANGPTL5 TCTN1 CCND2 CFAP276 SGO2 MAK SGTB CCDC146 IQCH ADGRG3 HSPBP1 LRRC8A ADAMTSL3 STAR LY6H H2AC25 FBXL13 BEAN1 SLFN13 CLDN3 SNCA FCGBP TSPAN7 SPSB2 AKAP14 CCP110 ID3 DRC10 AKNA TCP11 TMPRSS7 FAM227A DAB2 PROS1 SLC2A6 CCDC34 CRAT FBXW10 DUSP7 LXN DPCD DAW1 PLEKHG7 OSBPL5 HOATZ CFAP95 DYNLT2B CCDC138 SAMD15 CIMIP2B CCDC69 CENPS SLC12A2 DPEP2 CCDC74B AQP7 RASAL1 FAM149A MUC16 ACSS3 SFTPD ARMC9 IFT80 KIF19 CCDC170 WDR38 NEK6 UFC1 NUP62CL MLF1 DZIP3 DLEC1 VWA3A RASL11A TGM3 DNAH3 LMO2 CRISP2 MRLN TTYH2 IFT56 PARM1 TUBB4B COL21A1 SLC28A2 KLHL32 CAV1 UAP1L1 ENO4 NTN4 TTC16 CRIP1 ERICH3 ODC1 LRRC17 ANGEL1 AK8 NAT14 IFT57 DMGDH WDR54 IGSF3 FAM161A SPAG6 CFAP58 ALDOB DCDC2 FSD1L DYNLRB2 CFAP46 IFT172 TMEM231 TEKT4 ABCC2 RSPH10B2 SRD5A2 FABP6 SLC7A2 LCA5 COPRS MAPRE3 TCAF2 CLHC1 AK7 HPGD IFT70B NSUN7 SPAG17 ZNF365 KIF27 CYP39A1 SPATA6 TIMP4 DNAH7 RABL2B EFCAB7 ODAD4 IGIP TMT1A PPP1R16A IFT46 ZBBX ODF2L ZNF440 ADAM28 STOX1 RUVBL1 C6 ABRAXAS1 CD38 ABCD2 BEND5 PPP4R4 DNAAF8 FAM86B1 TTLL10 IK CFAP210 NME7 TRIM55 MRNIP TIMP1 NRBP2 SOX9 ALMS1 VRK1 USP51 DNAJB13 WHRN PAQR5

Column: mmc2.xlsx-bulk_RNA-seq-gene_name
Caption: Supplementary Table 2
Genes (976): TUBA1A IK RSPH1 LRTOMT LRRC27 CDA LAG3 LXN DNAH10 TNNT3 CFAP61 ST8SIA1 CFAP91 SPACA9 CCDC33 PLA1A C7orf57 TULP3 TSGA10 TMEM107 SCARB1 WDR35 FBXO36 OSCP1 CLDN3 MYCBP ADGRG3 TCTN1 LRRC46 SUSD2 DKKL1 C1QTNF1 STX11 TTLL10 VWA3A ZBBX POLI SPATA4 IFTAP TCP11 IFI44L ARHGEF37 TTC5 RTN4R HSPBP1 SLC22A4 MOK LDLRAD1 CHRNA9 DZANK1 EFHC1 DNAH6 CFAP65 STOX1 IMPDH1 ATG9B MRLN ME1 FABP6 LCA5 CATSPERD SMYD2 CLDN8 TTC12 CFAP43 SLC5A5 CFAP52 LTBR GLB1L2 CEP162 TRIM55 KATNAL2 ZNF474 CETN2 CFAP119 PLD2 ADH6 PLAC8 SLC15A1 HMGN5 IFT88 C11orf65 PRR29 SPA17 SMOX MAD2L1 FAIM PHOSPHO2 ASTN2 TPPP MDH1B CCDC121 PLAAT2 USP51 CYP39A1 PROM1 RSPH10B2 DQX1 CPNE4 CFAP144 TENT5B PPP1R42 ECT2L MORN1 COL27A1 RASD2 PSMC3IP CCDC39 OMG AKAP14 PRR7 CLU SPAG16 DZIP1L ABCD2 SOX9 CCDC89 SAXO2 CEP112 DPEP2 KNL1 CPA4 KIF19 SIDT1 FER1L6 PACRG CCDC69 CCDC146 DYDC1 GALNT10 F3 RFX8 CDNF CABCOCO1 SLC24A1 SVOPL PRDM8 TIPE1 ANKRD18B TNFRSF19 GBP5 AGBL4 DNAAF8 C6orf52 KIF27 PAQR5 CIBAR1 FBXW10 MYEF2 SFTPD PRKCH CCDC15 STAR PLCH1 RASGEF1B CDS1 BBS12 CFAP20 TRIP13 GGT1 LIAT1 TIMP1 PTCHD4 NUDC DEGS2 IFT52 CFAP44 BTG4 GIPR CNTN5 C1orf87 FAM86B1 TRIT1 SPEF2 FAM184A CCDC138 CCDC40 SPMIP6 CFAP184 CCDC170 TEKT4 ENKD1 ASB9 FBP1 RNF32 RHPN1 CLGN CERCAM CEP97 PTH2R HACD4 MAP3K19 DNAH7 ZC2HC1C ZMYND12 DUSP7 LRRC8A EIF4E3 TAGLN3 NAGPA SEPTIN5 DRC3 SLC7A2 PDE6B C1QTNF12 CCDC190 ERICH2 DRC7 C11orf16 GNE ITGB6 KCNRG RSPH4A TF ODF2L WDR19 SPATA17 RAI14 HYDIN PHF7 PIERCE1 ENKUR FOXA3 CCDC81 NEK5 ABCC6 TIPE3 CCDC66 ACKR4 MT3 PANX2 MYRFL DCDC1 KIF24 NHLRC4 CFAP69 DYNLRB2 ALOX15B COL21A1 SLC2A6 STK32C TPPP3 CFAP251 SPATA6L SLC27A4 DLG1 MAK ULBP2 CFAP221 ADAM9 CAV1 CCDC148 LRWD1 CWH43 PARM1 ARHGAP18 ZNF627 CALD1 MTTP DRC4 NPR2 PECR TNC SPAG8 FYB2 SAMD15 PRR18 ANKS1B DNALI1 CLHC1 C22orf15 ODAD2 ZNF599 CD44 KCNH3 ELK3 DALRD3 C16orf89 CERKL TTC16 SH3RF2 FBXL6 KCNE1 CD164L2 TOGARAM1 PKIG MLF1 SLC26A4 CFAP161 DYNLT4 THNSL1 ZNF365 ZNF214 TMC5 LMNTD1 CACNG4 PDK4 SPATA6 DYNC2LI1 RPGR IER3 SDC2 DYDC2 ZSCAN1 CFAP276 DNAI3 DNAAF10 COPRS MAGI2 NPHP1 IL5RA WRAP53 TCAF2 WDR49 CDC14A PITRM1 CEP95 ECRG4 LRRC56 GJB7 CAPS2 XAF1 CDC20B CFAP100 MORN5 DNAI2 CCDC80 DNAH12 CFAP45 LRRC71 ULK4 EFHB HOATZ IQCK STAC UBXN11 CFAP107 CLBA1 ARMC2 ANKRD66 DPCD ERICH3 ARMC9 NAV1 VCF2 EFCAB12 IFT46 DNAH9 GPR162 LRRC10B GNMT IQCH KLHL32 CLDN9 SPATA7 SPATA18 MIPEP C21orf58 ANKRD54 GRAMD2A FBXW9 GNA14 AKAP6 CRACDL ARHGEF33 CFAP141 EFHC2 LRRIQ1 CFAP58 LDLRAD4 CCDC78 TBC1D8 ROPN1L RIMKLB ZFHX2 PLEKHG7 GLIPR2 PDZK1IP1 KIAA0825 SULF2 NEK6 STK33 DNAI1 IFT80 B3GNT5 TMEM150C ARMCX4 CST2 ZNF19 CCDC30 RP1 WDR38 ALMS1 GRAMD1C CCDC122 CFAP92 SGSH EDNRA RIBC2 SMKR1 REEP1 SACK1D DNAI7 RSPH9 TRIM16 NUP62CL RADX INTU SLC17A5 C20orf96 APOBEC4 NME7 FBXO15 CCND2 C12orf76 CAMK1D PFN4 DYNLT2B RIPOR2 DEUP1 BSCL2 FAM227A ERICH5 NSUN7 CFAP36 TMBIM1 CMPK2 ARHGAP24 RFX2 IFT54 CRAT RARRES2 MROH9 LMO2 KNDC1 SHROOM1 FAM149A C8orf48 TMEM67 LY6H CNTF SLC12A8 GALNT7 DAW1 FAM161A DNAH5 JHY KIFAP3 TRPM4 CEP41 TMEM231 CFAP46 APOE FLG RUVBL2 SPEF1 FAM227B TMT1A ZFP3 TMEM232 RIIAD1 TTC23L NPDC1 UBXN10 OSBPL5 TSPAN19 ODAD1 MTCL1 CSPP1 TMEM212 NAT14 H2BC18 PIP5K1B CFAP90 LRRC23 DMGDH CEP135 DLEC1 SNTN PRKCQ TENM2 MGRN1 RRAD ANKRD37 KPNA5 CYP27B1 PHLDA2 DRC10 MYCBPAP ANGEL1 MUC15 KIF9 NEK11 IGIP TEKT1 CH25H LTB4R CCP110 ALDOB EMILIN2 EFCAB6 ADAM32 DNAAF1 LRRC36 STMND1 CCDC181 C1orf141 SLC28A2 SSBP4 VNN2 C9orf72 ARL4C SCARF2 DCDC2B NGEF MATCAP2 LRRC34 CCDC191 GET1 SAXO4 BBOF1 KLHDC9 PROS1 CFAP77 FAM216B TMPRSS7 DNAH3 ZNF440 MAPK10 SNCA ODAD4 FLACC1 MMP28 HDC TTC21A DRC12 ADGB CFAP300 ZNF487 CFAP96 DDO TEX9 CFAP53 MEIG1 CIMIP5 M1AP UTP20 PYROXD2 DRC2 CCDC74A CDKL4 ZCWPW1 ATF3 VCAM1 STAG3 LRRC49 PSIP1 WDR93 CFAP298 DTHD1 NABP1 ADCY6 CEP128 CLMN PHTF1 BEAN1 SCG3 CLCNKB TMPRSS3 CD320 MEP1A NBEA SCLT1 CTXN1 GK TMEM190 RPGRIP1L C6orf118 RSPH14 HLA-DQA1 MAP6 FILIP1 TNFSF13B CCN2 VWA3B B9D1 TMEM121 BBS9 CIMIP6 PATL2 MGAT1 WDR90 CXCL10 BEND5 PSENEN TEX26 POLR2I PPOX ZNF396 GAS7 LRRC74B PPP1R16A ST8SIA4 CFAP157 FUZ GLB1L IRAG2 C12orf75 BCAT1 CAPSL MMP7 MMP12 MORN3 C10orf67 SNX29 TTC21B C6 PCM1 ANKFN1 LZTFL1 ARMH1 NF1 CEP19 SAXO6 ITPRID2 ANKRD42 WDR54 MMP19 PPP2R5B IL33 EFCAB7 CBY1 MAPK15 ADAM28 CCDC34 SNPH TSNAXIP1 CEP83 RAB36 SPAG17 C12orf60 SYNGR2 NME9 IFT43 PAM16 LEKR1 EML1 DYNC2H1 BCO2 BBS4 CRIP1 ANGPTL5 HAGHL IDNK DRC5 C5AR1 CNTD1 STPG1 SGTB GSTA1 DNAAF11 ALDH1A3 CFAP74 PHLDB2 UFC1 THBD DNAJB13 ADAMTSL3 MT1G FAM216A IFT38 CFAP95 SLC4A3 CFAP47 SAMHD1 GAS2L2 HPGD DRC8 NIPSNAP3B ARHGAP10 COL5A2 FHAD1 HEG1 IRAK1BP1 SVEP1 PTGFR CIMIP1 RGS22 MOBP ZMYND10 EPPIN DISP1 RUVBL1 RASAL3 SGO2 CFAP70 KIF1C DRC9 FOXJ1 FBXL13 MRNIP CDKL2 RIBC1 MRPS31 ANKMY1 GIMAP2 NME5 DAPK2 DNAI4 ODAD3 IFT70A MAP1B MS4A8 KLHL6 CROCC2 H1-2 CCNP WSB2 NNMT THRA METTL27 AKNA LRRC43 CDHR4 IQCB1 PCYT1B IPO11 GCNT3 NCALD MYB KCNJ15 ENO4 TRMT10A CCDC13 EFCAB11 OSBPL6 DHRS7 HS3ST2 PPP1R36 CALHM5 HSPB8 HS3ST6 MT1F NLRC3 CDHR3 SYTL3 S100A3 TCEAL1 SLC30A4 LRGUK HBB LRRIQ3 DNAAF4 RASAL1 AK9 MORN2 CC2D2A RASL11A TTYH2 DYNC2I1 TUBA4B CLXN PLEKHG6 CCDC60 GON7 RAET1E CIMAP3 HKDC1 RNF39 CST3 CENPH CIBAR2 TUBB4B WFDC6 CFAP263 ADA MARVELD3 ARL3 MARCHF10 CFAP210 NAT1 GP6 H2AC25 PPP4R4 DAB2 TEKT2 TLR4 TMCO5A CD38 SH3TC1 ACSS3 STX2 DNAAF6 DIO1 ODC1 TBXAS1 CAPS IGSF3 CNGA4 TGM3 DRC1 TFPI2 SPAG6 MAP1LC3B2 CATSPERE NTN4 MT1E SMPD2 ACBD7 CIMAP1B TOGARAM2 KIF3A MX2 IFT56 DENND6B DUSP18 PTPRQ LRRC17 FNDC11 SRD5A2 RBM24 TTC29 DKK3 SCG5 MNS1 DNAH11 WDR31 BAALC PIH1D2 DYRK3 SPSB2 SLC12A2 LRRC73 VWA7 DZIP3 TSPOAP1 EGFL7 HSD17B14 WDPCP IFT57 FANK1 LCA5L DNAL4 CFAP73 IFIT1 PNLDC1 KIAA2012 RFX3 AGBL2 ID3 STOML3 DNAAF3 TIMP4 B9D2 GSTA3 DOK7 RBKS PACRGL CEP43 DNAH2 RPL39L ABCC2 CFAP206 IFT74 RABL2B ERLN DGKA IFT172 VRK1 H4C4 ALDH3B1 FAM47E AK8 RAD51AP1 DTX3 SLC25A14 OCA2 ZDHHC1 PRKCE DNAL1 DCDC2 NEK10 MYO1C IL18R1 MUC16 SPATA33 RABL2A RASL11B SRARP ROPN1B SLC51B RUSC1 CRISP2 CATIP CSTPP1 TSPAN7 DYNLT5 SDK1 MAP9 FSD1L KIF6 PZP CCDC17 CCDC157 FSIP1 MAPRE3 VAT1 PPP1R16B CFAP299 MME ARL6 CFAP20DC PPARG TTLL9 H2BC26 FAM81B CDC42EP2 CIMIP2B UAP1L1 LOXL4 NRBP2 MAPKAPK3 FCGBP TNNC2 UBE3D PPIL6 ARHGAP45 AQP7 FAXDC2 EFCAB10 ZNF784 ACAP1 SCGB2A1 SPATA24 LRRC18 NALCN FAM229B IFT81 AGR3 SMTN ABRAXAS1 ARMC3 LRP2BP IFT27 SLF1 MAPK8IP1 KCNK6 CDK20 ZNF497 DYNC2I2 HMGB2 HHLA2 CFAP54 RAD9B ZNF688 IFT22 CFAP57 IQUB CCDC74B UNC119B SLFN13 BST1 WHRN P4HTM FAM221A AK7 HAS3 ASCL3 PCED1B ANKRD45 RUNX2 ZNF467 SLAIN2 MAP1A BSND FRMPD2

Column: mmc2.xlsx-scRNA-seq_10X-gene_name
Caption: Supplementary Table 2
Genes (338): SDC4 ARL6IP5 SPATA17 WDR49 B9D2 PPP1R14C ZNF608 LEKR1 CFAP184 CFAP210 SPEF1 RIIAD1 ANKUB1 BUD31 TEX26 NID1 BBOF1 DNAH7 HIVEP2 SPAG8 C1orf141 LCA5L RGS22 MAP1A KLHDC9 PPIL6 NPHP1 CFAP144 PTMA DLGAP5 CABCOCO1 IDH2 CIMIP6 TPPP3 RSPH1 CFAP53 NEK5 ENKUR IL18 LZTFL1 BDH1 SPEN CAPSL CCDC146 CCDC74A AHI1 CFAP36 CTXN1 KNDC1 TEKT1 DNAAF6 AK7 LDLRAD1 TTC29 C22orf15 BCO2 RRAD RIPOR2 FAM229B IK EFHC1 CDC20 EFCAB10 CAPS DRC10 MORN2 ARMC3 LRRC10B SLC23A1 ERP29 C11orf97 HIPK1 SPPL2B DNAH6 ZMYND10 CCDC17 DRC8 DYNLT4 MNS1 ANKRD54 AKNA DYNLT5 IFT172 PZP ATP6V0B CKS1B ANKRD26 TMEM190 RPL39L ANKRD36 PHTF1 TMF1 RGS13 RPGR RIBC2 DNAI1 BASP1 HSPH1 LRTOMT ARHGAP18 CFAP44 SPAG17 SLAIN2 CFAP52 RP1 DYDC2 DNAI3 CFAP57 STK33 CERKL ZFHX2 DRC4 BBS9 MOK IFT54 MARCHF10 CFAP54 SPEF2 DPY30 SPAG6 CCDC57 MORN5 WDR19 RGS1 CCDC191 SPATA18 C1orf87 RUVBL2 PSENEN LAP3 H2BC11 SANBR TMEM232 PSMA5 CIBAR2 DZIP3 CENPW SAXO2 PSMC3 ERICH5 CFAP70 ZNF273 VDAC3 DNALI1 DNAH10 ODAD2 C5AR1 IFNB1 DYNLRB1 WDR38 DRC9 CCP110 AGR3 REPIN1 KAT6A ROPN1L RBKS YTHDC1 B9D1 CFAP58 COPRS FBXW9 CCDC74B CAPS2 LMLN NUDC RSPH9 H2BC18 HOATZ IQUB CFAP47 PSMD4 CFAP276 CATIP CEP126 LRRC23 TEKT4 PLCH1 CCDC170 ADGB TAGLN2 RSPH4A C7orf57 DNAAF11 SPACA9 CIMIP2B CIMAP1B TFF3 CALCA PPP1R42 RAB3IP APLP2 FOXJ1 LATS2 CCNB1 GOLM1 TEKT2 DYNLT1 CETN2 MYO16 CFAP45 CCDC34 AGBL2 RFX3 CFAP126 C21orf58 NAA20 TRIML2 CFAP300 PPP4R3B C12orf75 CATSPERD DAW1 TSPAN19 ELK3 WDR54 DRC2 DNAH5 PER1 PIH1D2 USP43 FOCAD CROCC LRRIQ1 NME5 UFC1 DNAI7 GIPR TSNAXIP1 MLF1 CABIN1 PPP1R7 DPCD CFAP73 IFT22 VWA3B HSPD1 CFAP263 ANKRD66 CKB NSUN7 CIMAP3 HSP90AA1 DNAI4 DNAH3 MUC12 ECT2L CFAP95 CFAP298 LRRC34 ODF2L FAM81B CLXN PLTP CC2D2A IGFBP7 TUBA1A CDHR3 FAIM DYNLT2B DEPDC1 AIG1 CAMK2B AKAP14 ZNF274 DRC12 H2BC15 NQO1 RAB36 CCT2 CCT5 GON7 HMGB3 ST3GAL6 STMND1 LXN HAGHL SAMD15 DYNC2H1 DYNLRB2 PITPNM1 DUSP8 CARS1 CCDC39 PPP1R2 SAMHD1 SNTN TAF9 OMG DRC3 RUVBL1 KLF10 MDH1B CCDC68 CAPRIN1 CIMIP1 CCDC78 ANKMY1 DCDC1 TUBA4B TUBB4B NR1D1 BUD23 FAM216B IFT57 CFAP43 DTHD1 CFAP90 SSB PRKAR1A IFTAP SNRPC HOMER1 FANK1 LRRC46 SPA17 KIF21A STOML3 KIF9 H2AC11 SPMIP6 DENND4A DYNC2I2 NDUFAF3 KIF20B PER3 PIERCE1 DNAH12 BRCA2 MAP3K19 EZH2 CCT6A SPATA6L SLFN13 MGST3 AVIL RNASEH2A FILIP1

Column: mmc4.xlsx-asthma-cell_cluster; mmc4.xlsx-healthy-cell_cluster
Caption: Supplementary Table 4
Genes (9): C2 C7 C5 C9 SUPT20H C4A C6 C3 C12orf57

Column: mmc1.xlsx-Asthma_DEGs-gene_id
Caption: Supplementary Table 1
Genes (1741): FETUB PCYT1B CCDC33 CIMAP1B SCG3 FZD5 LRRC17 ADH6 CXCL10 CFAP96 LMO4 C6orf15 TIMP1 FA2H TSPAN19 CIMIP5 ODC1 FAIM BSCL2 VWA7 DYNLT2B PTGER2 ODAD3 TSACC RNF32 SLC26A8 THAP10 LRRC8D DEUP1 SETD6 CIBAR2 WHRN RGS17 RAD9B TMEM106A SLFN11 SMKR1 SYT5 ODAD4 EMILIN2 NUMBL CFAP221 SPAG17 RGS22 LRRC73 LOXL4 CCL15 ARHGEF33 FOXJ1 CFAP184 DUSP18 GPR146 FAM120C SAMHD1 PFKP B9D1 ADAP2 FAM47E NR2F1 CSTPP1 CCDC181 CFAP20DC CLHC1 TEKT2 PIERCE1 RHPN1 C11orf65 DEGS2 SLC22A4 ITGB6 FGFR3 CDH26 KIF20A SVOPL STXBP4 ARHGAP44 PCM1 F3 PRKCE MATCAP2 CEP112 KANK3 EIF4E3 FNDC11 TMC1 GPM6B PZP GGT1 STN1 APOBEC4 RAB37 EFCAB7 CES3 EVL GAS7 RGS13 PEX12 CA8 SH2D1B LRWD1 CYP27B1 LEF1 CD55 HS3ST4 STX2 CDC20 ERMN TRNP1 WDPCP XKRX C11orf16 SPAG8 PSAPL1 AKR1C1 CLDN9 KRT75 FAXDC2 OSBPL5 STAC TTYH2 RARRES1 CPA4 ODF2L CCDC40 ADAM9 TCAF2 IFT38 BSND LHFPL6 DKK3 CNTF PATL2 SDCBP2 RIPOR2 CDK1 CD38 HYDIN CPQ CPNE4 CHRNB4 ALDOB BPIFA1 RUNX2 DUOX2 DKKL1 MORN1 LRP3 PTPN22 EPM2A SMTN KIF24 ELK3 SCNN1B CFAP54 CCDC138 CXCR2 SPAG16 FAM227A CFAP206 DNAAF10 SPA17 MT1F DEAF1 CFAP157 PRMT8 CAPN14 BDH1 ZNF711 SLAIN2 GPR162 RBM24 C12orf76 MREG SRARP ELOVL5 CWH43 SH3BP1 FHAD1 APH1B MFSD6L S100A3 PPIL6 DRC3 DZIP1 SLF1 SLC9A3 PLD2 EHD3 NAT14 MAFF CD44 CFAP43 CIMAP1C SFTPD PLA1A BCL2A1 NAV1 DMRT2 CIITA CDT1 TMEM232 ARHGAP24 PECR TIPE3 CRACDL DLEC1 USP51 LRRC43 SPATA18 KLHL13 IGFBP6 IFT122 GSTA4 SYTL3 ANKRD18A DOK1 MYCL PLA2R1 RUVBL2 NEK11 TNFRSF19 IRAK1BP1 M1AP TMEM213 RPL39L C5AR1 ANKRD45 ST8SIA1 MAP7D2 FAM221A TIMP4 FBLN5 CFAP251 HOATZ RERG LRRC8A ZNF365 TMCO5A PRKCH PHF7 OSCP1 CCNP CST4 MAK NAGPA HMGB2 TENM4 SDK1 ULBP2 DNM3 MAOA AK9 CIBAR1 CEP19 NSUN7 EDNRA FAM177B MCIDAS DRC7 SAXO6 TXLNB FZD10 LZTFL1 IL1A MUC15 HAS2 DAPK2 ASF1B DIO2 EGFL7 CAPS2 CFAP52 SCGB1A1 FAM86B1 ULK4 IL17RB TRPM4 CDKL3 CCDC17 DSCAML1 FLG AOX1 LTBR ERICH6 IFT172 PTHLH IFI44L CEP128 LMNTD1 POLE TNFSF15 TUBB4B SLC4A3 ANGPTL5 ATP13A5 CFAP100 LRRC18 S100P TTLL10 SERPINB6 APOE B9D2 LYZ BARX2 CFAP77 HS3ST6 ADCY4 HRH1 SLC16A9 VCAM1 STK31 GDPGP1 RHD GJB7 CCDC170 FYB2 WFDC5 MMP12 PTH2R CD320 RASA3 FJX1 ZMAT4 FBXO36 WDR90 CIMIP2C ATP7B RPGRIP1L SACK1D NBEA MUC16 FAM181A ITLN1 LTF ADAM28 ANKRD66 NPHP1 STON1 MYLK RPGR ACKR4 DNALI1 IL5RA PCLAF SPTBN4 CFAP36 NABP1 LRRC74B FILIP1 PPP2R5B TRIM55 GLB1L2 SLC5A3 SLC9B2 INHBB SUSD4 LRRC71 MTTP HSD17B14 CENPU NAT1 MTBP MAP3K19 CFAP298 KCNMB4 ABLIM2 AKNA YEATS2 NTRK1 BDNF TEKT4 RNF39 AHCYL2 BAALC HYAL1 ZMYND12 HLA-DPB1 CD36 LRRC23 ADA HSD3B1 TMEM67 LIAT1 PTPRN2 TMC5 DNAH2 DZANK1 CDC42EP2 SNCA SLC24A1 SLC60A1 PLAC8 PECAM1 COL4A4 IMPG2 BBS9 LXN CCDC81 NPR2 CEP83 PARM1 ATP12A SPATA6L EEIG2 P4HTM GK ANXA3 HLA-DQB2 ANXA6 SPAG6 HSPA2 TTC5 DCDC2 RRAD ME1 ANKFN1 UNC119B ZBTB18 TRMT10A ATOH8 IER3 GSTM3 KIFAP3 TNIP3 TGM3 USP54 SULF1 NRG2 RASL11A C9orf72 TSPOAP1 CCN2 KCNJ15 IPO11 GALNT6 ZNF784 MPHOSPH9 HLA-DPA1 TEX9 MGAT1 CNTNAP3 PLXNC1 CPLANE2 KIAA0319 CACNG4 GSTA1 CCDC66 NFE2 SCLT1 NALCN SLC25A21 NOXRED1 TRIT1 NEK2 BCO2 ATRNL1 MOK FBXO15 CEP126 ALDH3B1 DNAI3 ITGB2 PNLDC1 DRC9 CFAP70 PTPRT TCN1 ERCC6L ADGRG3 ZNF273 MAP6 KCNH3 SLC7A2 NOTCH4 CNGA4 SLC5A8 WDR31 GALNS SLC35F3 MRLN PACRGL ODAD1 DYNC2H1 INTU BAIAP3 NME5 KLHDC9 DPCD FOXD1 PRKAR2B SAXO2 SLC17A5 ERICH2 ANKRD18B CEP135 H2BC15 DLG1 DNAL4 LRRC56 GPAT3 SCG5 CH25H GIMAP2 CLBA1 C11orf71 TRABD2A DNAI4 EFHB LGR5 CD226 CIMAP3 GALNT4 RASAL3 KCND2 MARCHF10 RAPGEFL1 COL23A1 DEPDC1 FKBP1B DNAH6 BCL11A SLC5A1 CDKL2 LDLRAD1 SAMD15 CCDC74B GCNT2 ZBTB16 TMEM212 DPEP2 RHEBL1 IFT80 UBXN10 TF DNAH5 GPC3 SPATA24 MRPS31 BBS12 ANGPTL4 DTHD1 EFHC1 DYNC2I1 SYT8 PRR29 DRC1 RUVBL1 GIPC2 HOMER2 CYP4F12 KIAA0825 KCNK6 CDC14A MAPKAPK3 SLC28A2 ABCC4 ROR2 CD19 FOXA3 VWF RSPH10B2 IQCK HMGCS2 CST2 NIPA1 PRB1 RXFP1 GNE SLC5A12 CA2 STK32C LBH CCT6B COPRS FAM149A TMEM121 TAT ATF3 FBLN2 DQX1 CPB1 COL27A1 ATP6V1B1 MEGF6 KIF9 CROCC2 TIGD4 COL21A1 MYEF2 ARMC2 EPHX4 TCIM FIGN TSLP SHISA2 SPSB2 CLEC19A CBY1 ECRG4 NPIPA5 SLC26A11 CRIP1 C2orf15 TUBA4B FGF14 SV2C ARMCX4 PTGFR TANGO6 ZNF300 KCNRG MNS1 SOX9 ARHGAP4 DRC4 HAS3 MAPK8IP1 MESP1 NR5A2 BICD1 AGBL4 SLC5A5 ABCA6 TPPP CMPK2 CERKL GADD45G ABCC6 H2AC8 C7orf57 CTXN1 CDK18 POPDC1 CCDC89 ALKAL1 BRCA1 PRB2 VNN2 PYCR1 CCDC80 PELI3 ADGRE5 TEKT1 GASK1A DNAAF8 SNTN RPS6KA6 DHX35 CETN2 BBOF1 GPX2 TCF7 C20orf96 PHTF1 WFDC6 BPIFB2 HUNK XK FLACC1 MKS1 GP6 H2AC13 WDR54 ANPEP PROS1 DNAI7 ST8SIA4 CFAP210 NPR3 GNA14 MAP3K14 S100A9 ARHGEF37 PTPRQ TSPAN7 IFT70A PLEKHB1 STPG1 PPP1R14A DEPTOR CLDN5 SYNM FAM228B NMU SH3GL3 HLA-DQA1 LRRC61 SPON2 TPPP3 CCDC78 CEP43 CFAP69 FAM177A1 IL12RB2 LPAR3 CCNB2 GPR157 CALB2 ZSCAN1 STOML3 ARMC3 DAW1 FANCA CST1 RIPOR1 CEP78 MT3 FZD9 CYGB SERPINB2 TMT1A H4C4 SLC7A11 AMOT RASD2 DMGDH ZNF627 F5 MCMDC2 PRR4 SERPINI2 CDCA2 BCAT1 PDLIM4 DZIP1L CAMK1D ESR1 CEP85 CLU CCDC121 WNT8B FAM216A SYNC PHOSPHO2 IL3RA TG SLIT1 LRRC75B SLC26A4 BMAL2 ZNF467 SYNE3 FAM81B ZPLD1 C8orf89 TIPE1 CDC42EP5 CSPP1 CD9 NPDC1 C1QTNF12 DYDC1 ICAM2 ABHD12B MORN5 ERLN HSPB8 CFAP44 FER1L6 IQCH NF1 RSPH4A ALDH3A1 MB CTSC DERL3 RETREG1 LAG3 CDCA7L HES6 CFAP141 IP6K3 TESK1 LRRC34 NEK6 GJB6 TRIM16 TROAP FNDC10 FBXW10 CAV1 KLF4 ELN CST5 SPEF1 NOS2 PLIN5 CYP2F1 SSBP4 GET1 OCA2 MCTP1 PLS1 ANXA10 LRRC27 RASL11B CDC25C TLCD1 SLC35G1 DALRD3 UAP1L1 STAG3 SEPTIN5 TTC12 MINDY4 MGRN1 ESAM BLM HEG1 SH3RF2 ALOX15 MEIG1 ASTN2 WRAP53 RSPH1 MIPEP CLCN5 PIK3C2G KIF6 EFCAB10 TCP11 PPP1R16A VSIG1 MX2 MMP7 RAD9A ERCC1 MUC12 CFAP57 CLDN3 SLC30A4 POLI NME9 CFAP92 GBP5 CCK PCBP4 SLC12A2 PFKFB4 IMPDH1 BCL2L15 HBB FOLH1 NTN4 H3C8 MUC5B HS3ST1 TGFBR3 ABCC2 SPATA6 OTUB2 DNAAF1 ANKS1B RFLNB CFAP119 TMEM45A PRKCQ ZDHHC1 CCDC9 RABL2B IFT52 CDS1 ADAMTS8 VWA3A KPNA5 NTRK2 SYT1 CDH6 CSRNP3 ANKRD29 ASCL3 PIH1D2 CCDC34 ARL3 ZNF474 KCNK15 HOGA1 ZNF331 CCP110 ZNF214 CLCNKB GJB1 SOCS1 SLC29A4 STK36 ENKD1 IFITM10 SUGCT PROCR RELB DRC12 VCF2 NNMT ZNF19 POLR2I CERCAM PAQR5 TMEM92 BLVRB RIMS1 RIMKLB DLGAP5 DNAH7 SPATA4 POC1A RHOH ASB9 FTO MYRFL TNNT3 RIIAD1 THBD MYB C3orf52 CCDC190 NEK10 CRISP2 SGO1 ADRA2A ANKRD54 AKAP19 USH2A CNTD1 FAM222A HSF2BP UBXN11 PGF FAM81A SIDT1 SSC4D DYNLT4 EPPIN NRBP2 PKIG LRRC10B BEND5 KLK12 FAM184A ZNF688 HAAO KNDC1 PRDM8 IFTAP ST3GAL4 NR4A2 ZNF396 SLC24A3 MAD2L1 ARMH1 IFT74 ABRAXAS1 HNF1B ZBBX FRMPD2 TMPRSS7 CCL26 SPTSSB ODF2 RARRES2 HRK DYDC2 IQGAP3 BUB1 ZBED2 ADPRHL1 BBS4 CFAP45 FBP1 SPATS1 ARHGAP45 RAB6B AKAP6 DLX4 NEXMIF QPRT OIP5 CMYA5 BTG4 SCIN CXXC4 CCDC148 GALNT10 TTLL9 ADGB DPYSL2 CRB1 DNAH10 RASSF2 TTK ACAP1 HSD11B1 AADAC TP53AIP1 OGDHL FBXW9 MROH9 TSNAXIP1 RIBC1 PLXND1 MRNIP C8orf48 SAG VWA3B CES4A FBXL13 MYCBPAP DCDC1 ARMC9 CFAP74 PSD ACBD7 LRRC49 SVEP1 PCED1B IFT88 ZMYND10 TENM2 QTGAL VRK1 CYP2C9 TULP3 KLF2 AKR1C2 ARHGAP10 DNER NIPSNAP3B WDR38 LBX2 PSTPIP1 IQCB1 B4GALNT3 IGSF3 CHST9 MYBL1 CAPNS2 DDO CEACAM5 IFT140 TREML2 DNAJB13 SPRR3 CENPK IDH2 ERICH3 HMMR TSPAN13 RPTN DRC8 ALMS1 KCNE1 C1QTNF1 GNMT NAF1 SAXO4 HLA-DOA TMBIM1 PHLDA2 DYNC2LI1 HKDC1 SPAG5 MAPRE3 MTFR2 KRT6A PLCH1 MMP19 ROPN1B ALDH1A3 CCDC30 STXBP6 IFT70B CFAP65 KHDRBS3 AKAP14 CATSPERE IGIP RAD51AP1 IFT27 TNNC2 FANK1 CDHR3 DOK7 TNIK MS4A8 KRT16 CEP41 KCNK3 RAD52 MTCL1 SERPINB10 IK MAOB SLC2A6 C18orf54 CFAP161 CENPF SGTB ENO4 FAM161A CAPSL ZNF440 NWD1 SHROOM1 IL33R AGBL2 IFT56 CNNM2 PSENEN MARCHF9 ANKRD42 GRAMD2A PPP1R3C ABHD17C PAM16 FAIM2 ACSS3 SMYD2 LY6H LCA5 KIF27 SH3TC1 CIMIP6 NUP62CL PHETA2 PADI3 TPCN2 SERPINB11 IL19 TMPRSS2 IFIT1 CEP97 RFX3 DGKD SEMA3B B3GNT6 ADAM32 CCDC69 LMNB1 USP13 DNAH3 C1orf87 CCDC18 RP1 CABLES2 RUSC1 KNCN UAP1 CFAP107 RSPH14 PIP5K1B RFX2 EFCAB12 FIBIN OMG ELOVL7 PANX2 PLCB4 TTC16 NGB CKAP2L ANO7 ARHGEF4 TNC GATM HLA-DQB1 CEP162 KLK1 TMEM270 KIF19 CLXN COL5A2 BST1 C6orf52 SCARB1 PLEKHO1 CCNO ZC2HC1C IL33 KIAA2012 TCTN1 RAET1L MORN2 C6orf118 RIBC2 LIPH KIF3A CFAP53 DENND6B LDLRAD4 HDC DAB2 DNAH12 SLC12A8 LMO2 SLC31A1 FRY IL36RN ZNF239 TENT5C DYNLRB2 ST6GAL1 CCDC68 ZFHX2 FBXO11 SCARF2 CCDC191 AGR3 UTP20 MAPK15 TTC23L PLK4 RAB19 SLC7A4 OSBPL6 RBKS PACRG SDC2 CLASP1 DISP1 FSIP1 SLC15A1 TBC1D31 MT1G NECAB1 IDNK ST18 SMOX APBB1 CDA JHY CBR3 TTC21B CATSPERD CFAP20 CISH LGALS4 ZNF608 ECM2 LRRC31 TNFSF10 PPOX FHL1 MXD3 NHLRC4 CDC20B CYP4Z1 MAP1A PLEKHH1 HHLA2 CILP ARHGAP40 SPATA33 SRD5A2 TRIP13 METTL27 H3C10 SYNE1 DNAAF3 KCTD14 APOBEC3B PDE6B ARHGAP18 LRP2BP ALPL DUOXA2 H2AC25 HMGN5 ASCL2 PCSK6 SPDEF DTX3 GLB1L RABL2A CCDC60 BMP15 CFAP90 IFT54 KYAT1 ARL6 CCDC74A CFAP300 MAP1LC3B2 SP140 C8orf34 TRPV6 IL18R1 PDZK1IP1 TMEM107 TLL1 PPARG HS3ST2 EFCAB11 SELP LRRC36 TUBA1A CFAP73 GSTA3 PDCD1LG2 SLCO4A1 MAP9 IFT46 HPDL MMP28 RSPH9 CLCA1 ZNF486 GJB2 HSD17B6 DNAI1 TSGA10 NUF2 SULF2 LRRIQ1 ZNF503 CFAP46 HACD4 HSD11B2 TCEAL1 WDR93 CHRNA1 SLC39A2 GOLGA7B ADAMTSL3 C6orf163 ZCWPW1 NDRG4 C22orf15 IL20RB ANLN MKX STMND1 RASGEF1B DNAI2 SGK1 KAZALD1 C12orf60 ENKUR E2F8 FCGBP MOBP DNAAF4 CCDC122 CCND2 DNAH9 YPEL1 TBXAS1 BBS5 PRR7 DYRK3 UFC1 MAT1A ROPN1L CDH4 IFT43 NPW BMPR1B CFAP91 RADX AGBL3 BBOX1 SGO2 FBXL6 MYCBP CHI3L1 PLAAT2 FAM227B PSIP1 NPM2 TLR4 KLHL6 KLHL32 CHODL CALHM5 C12orf75 CLMN SMPD2 LRRCC1 KLK7 ZNF497 H2BC11 WSB2 CFAP276 TAGLN3 SPHK1 SPATA17 HPGD RAET1E MT1E CALHM4 TNFRSF11B DRC2 TESMIN CIMIP1 HSPBP1 CP SECTM1 KLHDC7A AQP7 WDR35 RTN4R TTC21A HYLS1 PRR18 MAJIN CRYBG1 MYO16 GAS2L2 LRRIQ3 THRA UFSP1 AZU1 TSPAN8 ACSS1 ECT2L DZIP3 ID3 WNT16 LEKR1 CSTA FAM216B PROM1 DEFB1 AQP5 PHGDH TMPRSS3 C1orf141 DCDC2B CYP4V2 H4C16 AXIN2 NME7 AK7 SNX29 SGSH ARL4C CYP39A1 ALOX15B WDR49 CFAP299 CFAP263 UGT2A1 ZFP37 CIMIP2B NEDD9 PLEKHG7 POSTN TPK1 SLC38A4 ZNF233 DNAAF6 TTC29 DHRS7 ODAD2 EFCAB6 ZFP3 IFT81 MYO1C MACROD2 FOSL1 REEP1 CALD1 CYP4X1 GALNT7 FGF13 AZGP1 XAF1 IFT22 CSKMT FOXP2 GRAMD1C MLF1 CDKL1 KRT15 COCH H2BC18 LCA5L NLRP1 C6 KNL1 FAM3B CDHR4 LRRC46 EEPD1 C22orf23 CEACAM21 STEAP4 SUSD2 TOGARAM2 DNAL1 RASAL1 RAI14 PRRT1 C10orf67 NCBP2L CABCOCO1 CREB3L1 PPP1R16B CFAP47 GIPR PNPLA7 PLEKHA4 NLRC3 PHACTR3 PDE6A PYROXD2 VSIG2 WNT11 CEP95 ANKRD22 SLC51B PPP1R36 PTAFR KDELR3 TRPM6 GRM4 HEY1 TMEM190 MORN3 IQUB DNAAF11 DRC10 PPM1M SFRP2 TP73 SNPH NHS CST3 CAPN13 ABCD2 DIO1 MYLK3 AK8 STOX1 NPPC TMC8 SPATA7 SPMIP6 CCDC157 CDNF SERPINB4 EFHC2 CD274 CDCA3 MROH6 DMD LOXL3 KDR KLHL15 KIF1C H4C2 TENT5B CENPH PLEKHG6 PSG5 STAR PDK4 ZNF487 IFT57 CC2D2A CENPS CCDC13 SERPING1 PFN4 GSN PIM2 RHBDL3 CNTN5 STK33 SLC7A1 WDR19 KRT23 PTCHD4 DRC5 UBE3D TM4SF1 BEAN1 TBC1D8 KLK11 MAGI2 DGKA KLK14 LKAAEAR1 DPP4 TOGARAM1 KLK13 NUDC MAPK10 DYNC2I2 CCDC15 DNAH11 ITPRID2 GPR156 CD164L2 H2BC26 CD4 FUZ NCALD CYTIP ANO1 SLC25A14 TGM1 TOP2A LAT2 ANKMY1 IRAG2 GALNT5 MARVELD3 SKA3 HAGHL SCNN1G FOXN4 C5 SYNGR2 CNTN1 CHRNA3 SLC27A4 PPP4R4 THNSL1 GLIPR2 TNFSF13B GGT7 KCNJ5 FOXI1 CNIH2 KLF8 ERICH5 MME CATIP SEC14L4 ECHDC3 B3GNT5 DOCK8 C1R PPP1R42 AQP3 H2BC4 GCNT4 AKAP3 PLEK DYNLT5 CCNA1 ZNF599 EML1 KCNE3 PNMA1 CFAP95 JPH3 TMEM150C STIL NGEF ADCY6 DNAJC12 RECQL4 GUCA1A SLC39A8 LRGUK ATG9B TRIM36 GPR68 SLC6A14 PITRM1 ACSM3 ACSL5 CLGN PIP SPACA9 CAPS NEK5 SCGB2A1 TMEM231 PAIP2B PSMC3IP SERPINB13 RFX8 H1-2 ELOVL4 SLFN13 GNPNAT1 NACAD THBS1 ZBTB26 E2F7 KIT ANKRD37 C16orf89 FAM229B ESM1 CHRNA9 MAP1B LTB4R CHL1 LYPD5 DUSP7 GLUL GCNT3 CFAP144 CFAP58 LRRC51 GPR135 TNFRSF9 HMCN1 TMEM171 CYP4F3 ZSCAN5A CRAT FGFBP3 CLDN8 HTT MEP1A MDH1B CFAP61 CDK20 ANGEL1 IRF2BPL CCDC146 KATNAL2 RAB36 STX11 FSD1L C21orf58 GON7 PHLDB2 VAT1 OSBPL7 SPEF2 TFPI2 TEX26 FABP6 SCGB3A1 DOC2A ADAM8 ADCY2 ESRRG CDKL4 MLKL ORC1 GPRASP1 TTLL7 CEP120 CCDC171 MMP1 CXCL14
